Paper: PMC11795298
Gene lists read by software from the paper's tables and supplementary files (Rummagene). Names were converted to human gene symbols, whatever the organism studied; row order is not kept.

Column: SC-016-D4SC07992B-s001.pdf-0-S2
Genes (9): RPS17, FAU, RPS21, RPS15, RPS19, HTR1E, RPS29, RPS27, RPS5
